Paper: PMC8711095
Gene lists read by software from the paper's tables and supplementary files (Rummagene). Names were converted to human gene symbols, whatever the organism studied; row order is not kept.

Column: fcell-09-802745.nxml--Targeted_genes
Caption: TRIM24, PDK4, LYN, and PPP2R2A, and suppressor genes, such as PTEN, RUNX1, and YPEL1 (**Table 1**)  NcRNAs and oncogenes and suppressor genes in gastric cancer behaviorEZH2EGFRSTRA6FSCN1TRIM24RUNX1PDK4YPEL1LYNPPP2R2ABcl-2PDCD4TRAILVEGFVE-cadherin
Genes (15): FSCN1, RUNX1, TRIM24, LYN, PDK4, CDH5, STRA6, PDCD4, EGFR, VEGFA, EZH2, PPP2R2A, TNFSF10, YPEL1, BCL2
